Paper: PMC8686829
Gene lists read by software from the paper's tables and supplementary files (Rummagene). Names were converted to human gene symbols, whatever the organism studied; row order is not kept.

Column: parasite-28-84.nxml--Site_ID
Caption: at all sites, followed by Anopheles (Cellia) stephensi Liston, 1901 collected at four sites (**Table 2**)  Relative abundance of mosquito species collected in the longitudinal adult monitoring, per site, August 2017–September 2018, according to one sample per month per site. One black dot = 1–10 individuals; Two black dots = 11–50 individuals; Three black dots = >50 individualsF1F2F3F4F5F6F7F8F9
Genes (7): ATP5PF, F2, F3, F5, F7, F8, F9
